Gene lists read by software from the paper's tables and supplementary files (Rummagene). Names were converted to human gene symbols, whatever the organism studied; row order is not kept.

Genes (1616): PDK4, ASB4, C1QB, ABCA6, SPAG6, CFAP161, TMEM176B, GPR84, C4orf17, ECT2L, TNNI2, HPR, HPGDS, CD22, SLC31A2, SAA1, NPFFR1, DLG2, GPR132, BEAN1, LRRC55, CEACAM4, LILRA2, TTLL6, MYO1G, HOXB9, NAIP, ADAMTS8, KLRC4-KLRK1, LCK, TSKS, CCNI2, LILRB4, CCR5, TESPA1, CCDC141, MEFV, ACSM5, PIK3R5, CMPK2, TNR, OMG, SUSD3, C5AR2, FCRL6, CTNNA3, PMP22, CDH10, CCL25, RAC2, RIIAD1, CYTH4, FERMT3, FGF7, MMP7, FCRL4, RFTN1, SLPI, MEDAG, ANTXR2, WAS, NPHS1, TLR10, IFITM2, ATOH8, MME, CCDC69, CD247, MUC5AC, CRP, HBB, PCDH15, APOB, HLA-DPB1, NECAB1, SLC10A4, GRM3, RP1, CMTM2, CASP5, GAB2, SCN10A, XPNPEP2, CD3E, TMEM100, APOC2, IFIT1, SERPINC1, FAM43B, FCMR, P2RX6, GPM6A, JPH2, MT1G, SLA, ALDH3B1, TMPRSS3, GPBAR1, TSPAN19, CCN5, PLK2, NCR1, CEMIP, WDFY4, ATP10A, SIGLEC9, PDE6G, ANTXRL, MRAS, PDE1A, TBC1D10C, EMB, CLEC9A, NTN4, PIGR, SAA2-SAA4, FLI1, CSF2, VTN, SCARA5, REM1, KRT36, IL23R, GLIPR1, NIBAN3, CAPSL, TNNC1, HAS2, PTPN22, SPDEF, LYZ, CTSE, CFAP73, IL10RA, ADRB3, CD300A, UGT2B4, CD300LF, SPN, PEAK3, UGT2A1, RCAN2, PLA2G12B, LMO3, TOR4A, OR2I1, FCN3, DUSP26, TCEAL7, MORN5, MT1M, DYNLT5, C1QC, ANO4, PTGS1, FABP7, VWA3B, SPI1, VAMP5, SIT1, C1orf162, CD37, IKZF1, NAT2, ABHD12B, PLD4, DRC5, ZEB2, CISH, FCGR3A, PTX3, FAM135B, WFDC3, CYP1B1, SDSL, CXCR4, CDKL2, VEGFC, SACK1A, SEC14L3, ARHGAP40, TNFSF13B, ADAMTS4, A2M, KIR2DL3, CYP8B1, ADRA1B, FAM228A, CFAP221, KCNK17, SELE, IFNL1, TEX11, GZMH, MKX, MS4A8, TAMALIN, SLC22A1, CR1L, ANKRD55, GNG11, GCSAML, ADGRF5, CXCL8, TFEC, ARHGAP18, STAT5A, BIN2, RELN, SCML4, CD300C, TNFRSF8, TRIM22, SLAMF1, HHATL, C11orf86, TTC16, KRT222, DYDC2, RTN1, CABCOCO1, TYROBP, CCL16, HLA-DRB5, SLC8A1, TNFRSF1B, F13A1, LYVE1, TNN, CPB2, CCL3L1, CFAP141, STRIP2, NLRP12, ACTG2, TGM2, ERICH3, FSTL3, CXCR6, TMEM236, SIGLEC8, LPXN, PPBP, GPR12, SPMIP6, MEIKIN, VNN1, DIO3, FLT3, CSF1R, ACSL5, TMEM190, CDHR4, FMNL1, CD53, THBS1, CALY, KRT23, OR4C6, IFI44L, ANGPTL5, KIR2DL4, CIMIP1, RND1, HLA-DRB1, HLA-DQB1, LST1, C20orf141, ITGAL, MS4A14, ANKRD1, KLRC2, HOATZ, C8A, SHE, FLNC, CAMK2N1, JAML, DNAI2, CORO1A, TEKT1, TRIML2, MEGF11, CEACAM21, UNC13D, AREG, CD14, MS4A3, TPH1, GFI1B, CPM, DRGX, DLGAP2, TNS3, HMCN1, PTGER2, FABP3, TBXAS1, MMP23B, SEMA3A, MIA, SLC26A7, SERPINB9, SERPINA4, DIRAS3, CETP, PDCD1LG2, INSYN2B, OXT, SYCE1, SCIMP, ORM1, MT2A, TRPV2, ABCA3, CHRM4, CD226, GSTA1, LAPTM5, CXCL5, SIGLEC12, MMP12, LILRA1, CRIPTO, SPNS3, MYH2, PF4, SCGB1A1, AGER, TMEM106A, ATP1A4, VSIG4, SLC17A8, ITIH2, PRG2, DNAI3, BNIP5, DCDC2, CLEC4G, FGF10, ZNF831, NT5E, FPR2, PLP1, KCNJ18, HRH4, C1QTNF1, SIGLEC6, TRAT1, SLC15A3, NFATC2, HSD3B2, B3GNT7, DOCK11, LRRC18, TREM2, MYL3, CFAP46, SLC51B, FN1, AQP5, GIMAP2, BCL2L14, SCGB3A1, C1QA, SFTPB, CPZ, PF4V1, PARP15, PCK1, CST5, IL32, TTC29, ACKR1, SCN1A, FGD2, DMBT1, MT1H, CACNA2D2, MYEOV, IL10, CD93, NTNG1, SPACA3, SLAMF6, C3AR1, PLEK, GP2, CD80, C4A, EPDR1, PPP1R14D, NMBR, COL6A6, SLCO2B1, CFAP90, C8B, EVI2B, GALNT17, CD244, FCGR1A, S100B, AQP4, P2RY10, KRT86, RXFP1, ARMC3, TIMP3, BCL2A1, RASSF4, TMEM215, CRTAC1, TMEM229B, RGS22, CLMP, SIGLEC5, SDR16C5, LDLRAD4, LCP1, CXCL9, SIRPB2, SMIM18, CLEC17A, ZMYND10, TBX21, FPR1, HBG2, CD33, DCLK2, GLOD5, PODN, CACNG6, GIMAP6, FOXP3, CAMK1G, PRAM1, SCG2, GZMB, CALHM6, CD48, GPC6, COL6A3, RSPH4A, BHLHE22, PLXNC1, CFB, AGR3, MMP1, RORC, COL3A1, CST11, FOXD4L4, PRH2, PCDHA1, SOD3, TNXB, SH2D1A, FAM9C, AHSP, IL21R, C4BPA, BAAT, GIMAP7, SCRG1, CHI3L1, IL21, GPR68, CIITA, NEUROG3, CYP4B1, LTA, SRL, ADAMTS16, NFAM1, KCNH7, MMP19, TRIM58, ZAP70, SCN7A, SUN3, OLFML3, CD52, BMP5, SLC6A17, LY6H, PLA2G2A, PLA2G2F, SOWAHD, ADH1B, ARHGDIB, TLR7, DAW1, DUSP4, PON3, APOBEC2, PDE4B, AGT, OLR1, IL12B, CFAP43, CYP2B6, LILRB1, CIBAR2, CXCR5, ANKRD33B, DPT, KCNB1, FCER1G, SULT1B1, CSF3, FCGBP, IFIT3, PDGFRA, ITGAM, PAG1, SAXO2, IGSF23, PTGER1, MUC19, TMEM238L, TM6SF1, LAG3, FBXL13, MEF2C, ISM1, CD5L, C1orf87, LINGO4, TMEM72, FOLR2, AGRP, ANKS1B, MYCT1, TNFRSF10C, MS4A4A, AICDA, GATA6, NRG2, EVI2A, ITIH1, SSTR1, MOG, IL1A, SASH3, CHRDL1, COL10A1, DPYD, OSM, CD79B, CXorf65, SFRP2, CSF2RB, OIT3, LY86, COL4A4, SFRP4, CCL13, SERPINA12, DNER, ARRDC5, ADAP2, FLVCR2, CCL3, DHRS2, PTPRN, ABCA8, DOK3, PLCL2, STAT4, PLA2G5, NAPSA, IL23A, KLRC4, P2RY8, EXOC3L4, AARD, GPC5, KRT81, CXCL3, CAMP, TM4SF4, IL13, ATP2B2, MGAM2, PARD3B, C4B, ADAMTS12, GIP, B3GNT6, ADARB2, IL2RB, RUBCNL, MT3, PAK3, ACOX2, VMO1, CIMAP1D, GPR34, TKTL1, TDRD6, C16orf89, HSPB7, RARRES2, SAMHD1, PALM2AKAP2, CCBE1, CTSG, PRG4, RAET1E, CTNNA2, SLC7A7, SFTPC, UGT1A9, SYNE1, P2RY13, MYO1F, KRT39, GPD1, PPP1R42, NHLRC4, FCGR2A, NLRP7, TCF23, DLC1, STAB1, SIRPD, FXYD2, HCST, DNAJC5B, CD36, TM4SF18, SLC5A8, HAND1, CTXND1, SAMD9L, PRF1, HRH2, ICAM1, VSTM1, CX3CR1, SELL, CATIP, CSRNP1, IGSF5, CRX, ACKR2, CDH5, S1PR1, TRIM71, VEGFD, PAPSS2, FHOD3, WT1, TIGIT, MAMDC2, FFAR3, ENPP6, AIM2, ARL14EPL, ELAVL4, IL27, SYNPO2, PGR, MMRN1, VEPH1, RNASE1, PTGS2, LRRC32, LRP2, JCHAIN, FILIP1, C6, LCN6, IL17RB, CILP, GPR15, GPR31, RET, KCNK5, LDB2, SPHKAP, TRPA1, CHST13, NKAIN4, RSPO1, ADAM8, EBI3, TREM1, PROK2, ITGB2, FAM216B, FAM81B, CFAP61, LY75-CD302, IL9R, CD1B, CTSW, TMEM273, CLCN1, HLA-DMA, ZNF385B, TNFSF8, RHOBTB2, CARMIL2, FGR, IL33R, CCDC33, IQSEC3, NPY4R2, ZAR1, CXCR2, GRM5, CRB1, PIEZO2, SEC14L6, HLA-G, PRTN3, CFP, LILRA6, ECEL1, IL15, SPATA4, FOSB, CR2, SPIB, BPI, IL4I1, FNDC1, NCKAP1L, CEACAM3, SNX20, CLDN23, FMO5, C1QTNF7, HP, HNF1B, R3HDML, ENPP7, MYOCD, GFPT2, CST2, CNR2, CRIP1, SSTR2, L1CAM, NEGR1, NMNAT2, MRC1, PCDH9, HOPX, CLEC10A, IQGAP2, P2RX7, PGBDF, ADGRG3, PTPRC, TVP23A, C19orf38, CIROZ, SPSB4, RCSD1, RASGRP4, ROS1, CA4, CELF2, NRG3, CPA3, SIGLEC14, HSF5, BICC1, C6orf118, COL4A3, UTS2B, HMGCLL1, SIGLEC7, GJA5, SIRPB1, SPOCK2, OTULINL, NXPH2, MTTP, ACTBL2, ACOD1, CYP27B1, GPR183, WIPF1, GZMK, CD3D, CCDC198, CD74, CYBB, BPIFB2, FOLR1, HCN4, TFPI2, ITGBL1, CLEC4C, KMO, VIM, KCNJ6, PCDHGA11, NNMT, EFHD1, LZTS1, MAP1LC3C, IGSF6, ADGRE2, LILRB5, CATSPER1, IL22RA2, CD84, ADGRE5, CCL8, SLC39A8, CFD, GCKR, ART3, CCDC178, CD300E, ACMSD, KLRD1, PEBP4, PCDHGA8, REG4, HAMP, DNAI1, CCL23, PDE1B, CFAP276, SIGLEC10, ORM2, SLC2A6, MS4A7, IRF1, TMIGD3, BMPER, GATA5, FGL1, TGFBR2, OMD, STARD8, PNLIPRP3, OR11H4, TMEM139, TNF, ELANE, EDNRA, PDE2A, LTB, AIF1, ARHGAP31, FCRL2, C11orf96, NCF4, XKR4, PCDHAC1, PREX1, SLC22A16, GLT1D1, PPP1R16B, CEP112, MFAP4, ZC3H12D, SUSD2, PON1, ADORA1, C3, MACROD2, GNLY, GLT8D2, NTSR1, TLR8, FIGN, RHOJ, TIFAB, FCN1, APOBEC4, FCAR, FFAR2, AGTR1, ASCL5, ALOX5, CCL18, UPB1, GIMAP8, DES, NCF2, C1orf141, COXFA4L3, NKG7, LHFPL4, FGF17, OR2W3, HLA-DPA1, KCNJ8, SLC18A2, GYPE, ABCC9, ASPA, KCNMB1, ACSL6, TMEM232, PDCD1, ADGRE3, CCDC54, SYT6, APOA1, ATP8B4, DNASE2B, WNT7A, FAM107A, OLFML2B, PSMB9, ARHGAP9, CFAP77, TLR3, ITGAD, CD209, PTCRA, RNASE6, SERPIND1, OLFM4, SERPINA5, MT1A, RGS18, COL11A1, SCUBE1, ELFN2, BTK, HIPK4, CXCL6, TASL, TRH, EPS8L3, MMP28, RRAD, AQP8, BIRC7, PLAAT4, ALOX5AP, VCAM1, MYPN, SRGN, LRRC15, CBLN1, CIMIP6, KCNG2, CD7, PYHIN1, ITGAX, CRB2, FCER1A, EPHA3, RGS1, NLRC4, GMFG, SP140, NPR1, CDHR3, MMP8, ADAMDEC1, TMEM200A, RSPO3, CELA1, GRAP2, IFIT2, ADGB, CTSL, PCDHA12, OSCAR, NXPE4, CD1C, RASGRF1, GIMAP4, ITK, LGALS9, CCDC68, HSD11B1, GNGT2, KRT79, CCL14, MCTP1, MUC22, AZGP1, CLIC3, NDNF, EDNRB, ZNF366, CCL4L2, CCL4, CORIN, APOA2, RETN, CCL5, RHOH, KANK3, TICAM2, MYOC, CD207, HRK, TF, FXYD5, SYNE3, CCL7, TMEM150B, SLC4A4, MASP1, KCNQ3, CNGA4, C2, KLF17, TEK, SERPINA3, HLA-DMB, AOC3, MSR1, PDGFRL, RTP5, CRISPLD2, IGSF21, UNC13C, CXCR1, FAM9B, HMGCS2, ENKUR, STARD13, TSPAN1, TUBA4B, NCF1, RASSF2, CPB1, NREP, ITGB6, CNRIP1, GNG2, RNF148, ACVRL1, CTLA4, OGN, RASGRF2, CLEC5A, COL25A1, OASL, CASS4, CCDC170, VSX1, ZSCAN10, GAS7, AZU1, GREM1, TIPE2, UBXN10, FBP1, SERPINA9, LBP, KL, STEAP4, ATP13A5, ZPLD1, DOCK8, PTGFR, HBA1, ALOX15B, CXCL2, ITGB3, KIR2DL1, TCL1A, CXCL10, ACSM3, CWH43, FAM170A, SOWAHA, ADGRE1, POSTN, GPRIN3, GPR174, SPON1, SCTR, CCR4, LONRF3, CCRL2, EFHB, GUCA1A, PRKCB, ZBBX, OLFML1, ADAMTSL4, KCNN4, ANXA13, GKN2, FCGR3B, MUC1, ID4, PCSK1N, SLCO2A1, PIK3R6, DOCK10, GPR141, SNAP25, SLC22A31, FPR3, MFNG, BIRC3, AQP1, HHIP, SELP, TMEM212, LRRN4, FAP, CR1, APOC1, MYBPHL, AKNA, PLA1A, LILRB3, CIMAP3, CHRDL2, SERPINA1, PCDHB1, RNASE3, CADM3, DNALI1, IFIH1, BRINP3, PILRA, CCL19, PAX5, HRCT1, LHX9, KIAA2012, PTPRR, TSPAN4, CCL15, SERTM2, IL5RA, GBP5, NMRK2, XAGE2, IL18RAP, NETO1, FAM20A, IFNB1, APOL3, ITGB7, SFTPA2, KIF21B, SLC34A2, GLRX, KLRC3, CDO1, SYNGR3, CD72, DRC7, ERLN, INPP5D, HLA-DQA2, CXCL11, RASAL3, IRS4, CPS1, VNN2, GLP2R, PLAUR, TMIGD2, CLIC5, CAPN8, ANGPTL7, LILRA5, DCDC2B, PRSS33, GNA14, LRRC71, BNC2, CD1E, GJC3, C7orf57, MAJIN, CD3G, IL16, C1QL2, LRRC52, LCNL1, IPCEF1, PLD5, CXCR3, GBP1, INSC, IL12RB1, DYSF, GDF10, RIPOR2, PIWIL1, MILR1, DDO, PLPPR3, FCER2, KLHL14, RASGRP2, CHIT1, CA3, CD8A, GJA4, UNC5C, C8orf34, HAVCR2, MOXD1, CTSK, FYB1, CYP27A1, HLA-F, AMER2, CD300LB, RARRES1, HLA-DQB2, LAIR1, HLA-DRA, HAL, LRRK2, GPR82, KIR3DL2, KRTAP2-3, SIRPG, XDH, MEOX2, CSF3R, ITIH5, ESRRB, TMEM132D, PSORS1C2, GIMAP5, C10orf105, CD96, FCRL1, ABCB1, FCRL3, MARCO, KRT2, CD6, SNAI1, CHRNA2, VGLL3, CAPN13, RAB33A, CLDN6, SPIC, TIMD4, GIMAP1, TTR, RSPH1, CD8B2, KLF2, AMBP, TIMP1, SERPINA6, HLA-DQA1, WFDC6, HS3ST2, PRTG, MCHR1, MYRFL, FNDC5, SLC11A1, CNTN6, CIMIP2B, PLXNA4, PLA2G2D, IL2RG, COL15A1, UCN3, AIRE, ODAPH, IL1B, ZFR2, TEX26, NLRP3, ASMT, CLEC3B, CREB3L1, MMP13, ERAP2, PNOC, AQP9, CD4, MAP3K19, SFTPA1, SAMSN1, GABBR2, PLA2G7, KLRG1, PARVG, SLC46A2, PIK3CG, VSIG1, KCNA3, THEMIS2, NME5, IRAK3, MICAL2, NEURL3, EMILIN2, FAM78A, PAEP, ROPN1L, BPIFB1, STAP1, ARHGEF6, BATF2, RSAD2, C7, EPHA10, LCP2, SLC28A1, NCR3, PCDHGA12, FAS, CD40LG, ADGRB3, C1orf94, ABCD2, MS4A6A, ALDH8A1, FGB, PTAFR, CTSS, HK3, LAIR2, WNT1, BTNL9, HAS1, HLA-DOA, ZNF69, HDAC9, NR1H4, CD86, NOG, PADI4, APOH, P2RY14, KLRC1, SBK3, MUC5B, EREG, C5AR1, SLC43A3, PRND, HABP2, DRAM1, IL2RA, ANKRD66, CCL24, MYBPH, SPATA31F1, KCNK13, FAM177B, GPSM3, TMEM229A, INMT, DYNLT4, CPED1, ZBTB16, KIAA0408, TLR4, ARSL, ZNF683, COLEC12, CALCR, CLEC4D, ENPP2, GAPT, MCEMP1, RAB42, PTGDS, MPP1, CST7, GAS2L2, SERPING1, FBLN5, SCARF1, TNFSF14, PLA2G2C, PTPN7, TNFAIP6, SLC19A3, GASK1B, KCNK10, CAV1, CRTAM, KNDC1, CMKLR1, ETS1, CCR1, IFNG, F11, CD5, CSF2RA, GGTLC1, TCP11, FCGR2B, AGAP2, MSLN, EPPIN, PRL, HTRA4, EPSTI1, CD28, LIPC, JAK3, GPR65, BATF3, MLPH, SLC10A2, GAB3, PKD2L1, CATSPERD, CMA1, FUT7, MT1E, CCR8, SLC16A4, HBA2, DIO1, SDS, LILRB2, APOE, CD70, ARHGAP15, ARRB1, ALPG, STMN2, FGF20, APBB1IP, RSPO2, IL17REL, PEG3, CLDN18, LRRC10B, WDR38, ATP8A2, MGAT4A, AMHR2, GBP4, UBD, JAKMIP1, MS4A2, GYPC, RTN4RL2, DNAH6, SFTA2, DPEP2, LRFN5, TNFSF4, CD2, VSTM2L, LTF, CLEC6A, DOCK2, G0S2, TNFRSF9, INPP5B, LRRC25, TRIM61, COL8A1, SAMD3, ICAM3, FASLG, TAGAP, CLEC4E, MROH9, KIR3DL1, ART4, PECAM1, MMP25, GPR171, GPR18, CASQ2, TMEM272, GPA33, LPL, TNNC2, PXDNL, SLC6A14, MYH15, MNDA, FGL2, LAT2, MS4A15, CFAP65, PSD2, KEL, GPR25, ZNF835, IL13RA2, C6orf141, C4BPB, SELPLG, FHL5, CYTIP, RPH3A, C16orf54, ROR1, PGC, DSCAM, CD1A, TMEM52B, BTLA, ATP1A2, NOL4, CCL2, HPSE2, PTX4, NRGN, LVRN, DPP4, PPP1R1A, LIPN, PNMA2, ECSCR, CEACAM20, SLC2A3, SLA2, MUC21, FRMPD1, RNASE2, PTH1R, GPIHBP1, POU2F3, APLNR, MUCL3, CD180, AKAP14, FGG, SLC4A1, HEMGN, RUFY4, CD163, CLEC4A, CD300LG, ALPP, CKM, GPR39, ITGA11, NALCN, TMEM200C, SFTPD, AGTR2, CCL21, NR4A3, SIGLEC1, SLC27A6, SSTR3, FAM110D, C11orf97, SH3TC1, TCF21, GZMA, CCR2, CD69, F5, SPARC, DOK2, ICAM2, GRIK4, TMPRSS6, APOBR, SOX17, CCL22, MPEG1, TRABD2A, ZNF560, UBE2QL1, MAPK4, RTL9, LGALS4, DNAAF6, BHMT2, S1PR4, CGA, RBP2, FGA, ABI3, IGFBP1, IL7R, SLAMF8, ASGR2, ZNF80, CHIA, DNAH9, SPINK13, SCG5, SHISA3, HHLA2, CFAP107, FBN1, ICOS, PDZRN4, BTN3A3, UTS2, IGFBP7, AXL, IRF8, TMEM119, XKR3, MS4A1, GHRL, TMEM176A, UBASH3A, CCR6, PLA2G1B, EVA1A, SLC1A7, LGALS2, SLC22A3, CYP24A1, DCSTAMP, NYAP2, SH2B3
Column: Table1.XLSX-Sheet1-gene
Caption: Click here for additional data file

Paper: PMC8829032
